Gene lists read by software from the paper's tables and supplementary files (Rummagene). Names were converted to human gene symbols, whatever the organism studied; row order is not kept.

Genes (238): ACAA2 ACADVL ACAT2 ACIN1 ACSL3 ACTN4 ACTR3 AHNAK2 AIFM1 AKAP12 AKR1B1 ALDH18A1 ALDH1A1 ALDH2 ALDH3A2 ALDOA ALDOC ANXA11 ANXA5 ANXA6 ANXA7 AP2A1 APMAP ASNS ATP5F1A ATXN10 BLVRB CAD CALU CAPN2 CAPNS1 CAPRIN1 CAPZA2 CAVIN1 CCAR2 CCT2 CCT3 CCT5 CCT6A CDV3 CHORDC1 CKAP4 CKB COMT COPB1 CPNE3 CSNK2A1 CSRP1 CTPS1 DDX39A DDX47 DDX5 DPYSL2 EEF1A2 EFTUD2 EGFR EIF2A EIF2S2 EIF3G EIF3M EIF4G1 EIF5A EIF6 ELAC2 ELAVL1 EPB41L2 EPRS1 ERAP1 FAF2 FASN FKBP5 FLNA FLNB FTSJ3 FXR1 G3BP1 G6PD GALE GART GCN1 GDI2 GLG1 GLS GLUD1 GMPS GOT1 GPI GSR GSTM3 GSTP1 GTPBP4 HERC4 HLA-A HMGB2 HMOX1 HNRNPF HNRNPR HNRNPUL1 HSD17B10 HSD17B4 HSP90AB1 HSP90B1 HSPA4 HSPD1 IARS2 IDH1 INA ITGA2 KIF4A KPNA2 LDHA LDHB LMNA LRPPRC MACF1 MAP1B MAPK1 MARCKS MCM2 MCM3 MCM5 MCM6 MCM7 METAP2 MKI67 MSH2 MSH6 MTHFD1 MVP MYBBP1A MYH10 MYO1C NAA15 NAMPT NARS1 NCAPD2 NMT1 NONO NOP2 NPM1 NQO1 NSUN2 NUMA1 NUP155 OAT P4HB PADI2 PAFAH1B1 PAPSS2 PCNA PDIA4 PES1 PFAS PGD PHB1 PHB2 PHGDH PITPNB PITRM1 PKM PLEC PLS3 PPP2R5D PRMT5 PRPF8 PRPS1 PSAT1 PSMC1 PSMC2 PSMC6 PSMD2 PSMD3 PSME1 PYCR1 PYGB PYGL RANBP1 RBBP7 RECQL RHOA RNH1 RPL18A RPS23 RPS5 RRBP1 RRP12 RTCB RUVBL1 SEC22B SEC23A SEC23B SEC63 SMARCC1 SMC3 SMC4 SND1 SNRNP70 SPAG9 SPTAN1 SPTBN1 SQSTM1 SRPK1 STAT1 STAT3 STRAP TAGLN2 TALDO1 TARS1 TBCD TCOF1 TCP1 TFRC TGM2 TKT TPR TRIM25 TRIP13 TSR1 TUBB3 TXNRD1 UAP1 UBAP2L UGGT1 USO1 USP5 VARS1 VASP VCL VIM VPS35 YARS1 YARS2 YBX3 YWHAE YWHAG YWHAH ZC3HAV1 ZFR
Column: molcell-37-6-457-supplementary3.xlsx-Table_S3-Unnamed_5

Genes (658): AARS1 ABCE1 ABCF1 ACAA2 ACADVL ACAT2 ACIN1 ACLY ACO2 ACSL3 ACTB ACTN4 ACTR2 ACTR3 ADAR ADH5 AHCY AHNAK AHNAK2 AHSA1 AIFM1 AIMP1 AKAP12 AKR1B1 ALDH18A1 ALDH1A1 ALDH2 ALDH3A2 ALDOA ALDOC ALYREF ANP32A ANP32E ANXA1 ANXA11 ANXA2 ANXA5 ANXA6 ANXA7 AP2A1 AP2B1 APEX1 APMAP ARCN1 ARF1 ARF4 ARHGDIA ARPC1B ASNS ATAD3A ATIC ATP1A1 ATP2A2 ATP5F1A ATP5F1B ATP5PO ATXN10 BASP1 BAZ1B BCAP31 BLVRB BRIX1 BSG BUB3 C1QBP CACYBP CAD CALD1 CALM1 CALR CALU CAND1 CANX CAP1 CAPN1 CAPN2 CAPNS1 CAPRIN1 CAPZA1 CAPZA2 CAPZB CARS1 CAST CAV1 CAVIN1 CBR1 CCAR2 CCT2 CCT3 CCT4 CCT5 CCT6A CCT7 CCT8 CDC37 CDK1 CDV3 CFL1 CHD4 CHORDC1 CKAP4 CKAP5 CKB CLIC1 CLIC4 CLTC CNDP2 CNN2 COMT COPA COPB1 COPB2 COPG1 CORO1C CPNE3 CPT1A CS CSE1L CSNK2A1 CSRP1 CTNNA1 CTPS1 CUL4B CYB5R3 CYC1 CYCS CYRIB DARS1 DBN1 DDB1 DDOST DDX1 DDX17 DDX21 DDX39A DDX3X DDX47 DDX5 DEK DHX15 DHX9 DLD DNAJA1 DNM1L DNMT1 DPYSL2 DYNC1H1 EEF1A1 EEF1A2 EEF1B2 EEF1D EEF1G EEF2 EFTUD2 EGFR EIF2A EIF2S1 EIF2S2 EIF2S3 EIF3A EIF3B EIF3C EIF3D EIF3E EIF3G EIF3I EIF3L EIF3M EIF4A1 EIF4A3 EIF4B EIF4G1 EIF5 EIF5A EIF5B EIF6 ELAC2 ELAVL1 EMD ENO1 EPB41L2 EPRS1 ERAP1 ESD ESYT1 ETF1 EZR FAF2 FARSA FASN FBL FEN1 FKBP4 FKBP5 FLNA FLNB FSCN1 FTSJ3 FUBP1 FUS FXR1 G3BP1 G6PD GALE GANAB GAPDH GART GBF1 GCN1 GDI1 GDI2 GFPT1 GLG1 GLS GLUD1 GMPS GNAI2 GNB2 GOT1 GOT2 GPI GSR GSTM3 GSTP1 GTPBP4 H1-2 H1-5 H2AC11 H3C1 H4C1 HADHA HADHB HDGF HDLBP HEATR1 HERC4 HINT1 HLA-A HMGA1 HMGB1 HMGB2 HMOX1 HNRNPA0 HNRNPA1 HNRNPA2B1 HNRNPA3 HNRNPAB HNRNPC HNRNPD HNRNPDL HNRNPF HNRNPH2 HNRNPK HNRNPL HNRNPM HNRNPR HNRNPU HNRNPUL1 HNRNPUL2 HPRT1 HSD17B10 HSD17B4 HSP90AA1 HSP90AB1 HSP90B1 HSPA1A HSPA4 HSPA5 HSPA8 HSPA9 HSPB1 HSPD1 HSPE1 HSPH1 HYOU1 IARS1 IARS2 IDH1 IGF2BP3 IGF2R ILF2 ILF3 IMMT IMPDH2 INA IPO5 IPO7 IQGAP1 ITGA2 ITGAV ITGB1 KARS1 KHDRBS1 KHSRP KIF4A KIF5B KPNA2 KPNB1 KRT1 KTN1 LAP3 LARP1 LARS1 LASP1 LDHA LDHB LETM1 LMAN1 LMNA LMNB1 LMNB2 LRPPRC LRRC59 LTA4H MACF1 MACROH2A1 MAGEA4 MAP1B MAP4 MAPK1 MAPRE1 MARCKS MAT2A MATR3 MCM2 MCM3 MCM4 MCM5 MCM6 MCM7 MDH1 MDH2 METAP2 MIF MKI67 MSH2 MSH6 MSN MTHFD1 MVP MYBBP1A MYH10 MYH9 MYL12B MYL6 MYO1C MYOF NAA15 NACA NAMPT NAP1L1 NARS1 NASP NCAPD2 NME1 NMT1 NONO NOP2 NOP56 NOP58 NPEPPS NPM1 NQO1 NSUN2 NUCLEOLIN NUDC NUMA1 NUP155 OAT OGDH OLA1 OTUB1 P4HB PA2G4 PABPC1 PADI2 PAFAH1B1 PAICS PAPSS2 PARK7 PARP1 PCBP1 PCBP2 PCNA PDCD6IP PDIA3 PDIA4 PDIA6 PEBP1 PES1 PFAS PFKP PFN1 PGAM1 PGD PGK1 PGM1 PGRMC1 PHB1 PHB2 PHGDH PITPNB PITRM1 PKM PLEC PLIN3 PLS3 PPA1 PPIA PPIB PPM1G PPP1CA PPP2CA PPP2R1A PPP2R5D PRDX1 PRDX4 PRDX5 PRDX6 PRKCSH PRKDC PRMT1 PRMT5 PRPF19 PRPF8 PRPS1 PSAT1 PSMA1 PSMA4 PSMA5 PSMA6 PSMA7 PSMC1 PSMC2 PSMC3 PSMC5 PSMC6 PSMD1 PSMD11 PSMD12 PSMD13 PSMD2 PSMD3 PSMD6 PSME1 PSME2 PSME3 PTBP1 PTGES3 PUF60 PYCR1 PYGB PYGL RAB10 RAB1B RAB2A RAB5C RAB7A RAC1 RACK1 RAN RANBP1 RANBP2 RANGAP1 RARS1 RBBP7 RBMX RCC2 RECQL RHOA RNH1 RPL10 RPL10A RPL12 RPL13 RPL14 RPL15 RPL17 RPL18 RPL18A RPL19 RPL22 RPL23 RPL23A RPL3 RPL30 RPL37A RPL4 RPL5 RPL6 RPL7 RPL7A RPL8 RPL9 RPLP0 RPLP2 RPN1 RPN2 RPS10-NUDT3 RPS11 RPS12 RPS14 RPS15A RPS16 RPS17 RPS18 RPS19 RPS2 RPS23 RPS27A RPS3 RPS3A RPS4X RPS5 RPS6 RPS7 RPS8 RPS9 RPSA RRBP1 RRP12 RSL1D1 RTCB RTN4 RUVBL1 RUVBL2 SAFB SDHA SEC22B SEC23A SEC23B SEC24C SEC31A SEC63 SEPTIN7 SEPTIN9 SERBP1 SERPINB6 SERPINH1 SET SF3A1 SF3A3 SF3B1 SF3B2 SF3B3 SFPQ SHMT2 SLC1A5 SLC25A3 SLC25A5 SMARCA5 SMARCC1 SMC3 SMC4 SMS SND1 SNRNP200 SNRNP70 SNRPD1 SNRPD2 SPAG9 SPTAN1 SPTBN1 SQSTM1 SRP72 SRPK1 SRRM2 SRRT SRSF1 SSB SSRP1 ST13 STAT1 STAT3 STIP1 STRAP SUPT16H SYNCRIP TAF15 TAGLN2 TALDO1 TARS1 TBCD TCEA1 TCOF1 TCP1 TFRC TGM2 THRAP3 TKT TLN1 TMPO TNPO1 TOMM70 TOP2A TPD52L2 TPM2 TPM3 TPM4 TPR TRAP1 TRIM25 TRIM28 TRIP12 TRIP13 TSN TSR1 TUBA1A TUBA1C TUBB TUBB2B TUBB3 TUFM TXNDC5 TXNL1 TXNRD1 U2AF2 UAP1 UBA1 UBAP2L UCHL1 UGGT1 UPF1 UQCRC1 UQCRC2 USO1 USP14 USP5 VAPA VARS1 VASP VAT1 VCL VCP VDAC1 VDAC2 VIM VPS35 WARS1 WDR1 WDR43 XPO1 XPO5 XRCC5 XRCC6 YARS1 YARS2 YBX1 YBX3 YWHAB YWHAE YWHAG YWHAH YWHAQ YWHAZ ZC3HAV1 ZFR ZYX
Column: molcell-37-6-457-supplementary2.xlsx-Table_S2-Unnamed_34

Genes (14): ACTN4 CAPN2 CAV1 CRKL FLNA FLNB ITGA2 MAPK1 MAPK3 MYL12B PPP1CB RHOA VASP VCL
Column: molcell-37-6-457-supplementary5.xlsx-Table_S5-Unnamed_7

Genes (130): AARS1 ACAT2 ACTB AHCY AHNAK ALDOA ATIC ATP5F1A ATP5F1B ATP5PO CAD CALR CAPN2 CAPZA2 CAPZB CAV1 CCT2 CCT5 CCT6A CFL1 CKB CLIC1 CNN2 COPA CS DDX3X DNAJA1 EEF1G EEF2 EIF2S3 EIF3I EIF3M EIF4A3 EIF5A EMD ENO1 FARSA FEN1 FLNA FLNB FTSJ3 GAPDH GSTP1 H1-2 H1-5 H4C1 HADHB HDLBP HINT1 HMGA1 HNRNPA1 HNRNPA3 HNRNPC HNRNPF HNRNPL HNRNPU HSP90AB1 HSP90B1 HSPA8 HSPD1 IARS2 IDH1 ITGB1 KARS1 KIF5B KPNA2 LMAN1 LRPPRC LRRC59 MAPRE1 MATR3 MCM2 MCM6 MIF MTHFD1 MYL12B NARS1 NONO P4HB PDIA3 PDIA6 PGK1 PPIA PRDX6 PSAT1 PSMD11 PSME3 PTBP1 PTGES3 RARS1 RBBP7 RNH1 RPL30 RPL4 RPL5 RPL7 RPL7A RPL9 RPS16 RPS18 RPS19 RUVBL1 SEC23A SEC23B SEPTIN9 SERBP1 SERPINH1 SET SF3B1 SHMT2 SQSTM1 STAT3 TCP1 TKT TPM3 TPM4 TRIM28 TUFM TXNL1 UCHL1 VCP VIM WDR1 XRCC6 YARS1 YWHAB YWHAE YWHAG YWHAQ YWHAZ
Column: molcell-37-6-457-supplementary6.xlsx-Table_S6-Unnamed_2

Genes (5): DDX3X RPL30 RPL4 SHMT2 XRCC6
Column: molcell-37-6-457.nxml--Gene_symbol
Caption: with fragment N-terminal peptides, whereas their expression did not differ by label-free quantification analysis (**Table 2**)  Proteolytic events identified with less than 1.5 fold changeDDX3XRPL4RPL30XRCC6SHMT2

Genes (305): AARS1 ABRACL ACAT2 ACOT7 ACTB ACTG1 ADGRG7 ADSL AHCY AHNAK ALDH9A1 ALDOA ALYREF ASPH ATIC ATP5F1A ATP5F1B ATP5IF1 ATP5PF ATP5PO ATP6V1G1 BAG2 BTF3 BTF3L4 BZW1 BZW2 CAD CALR CAPN2 CAPZA2 CAPZB CAV1 CCDC124 CCT2 CCT5 CCT6A CDH18 CENPT CFL1 CHGB CHRAC1 CKB CLIC1 CMAS CNN2 CNOT7 COPA COPS3 COTL1 COX5A COX5B COX6A1 COX6B1 CRAT CRIP1 CRKL CS DAP3 DBI DCUN1D1 DDT DDX3X DENR DHX38 DNAJA1 DSTN ECHS1 EEF1E1 EEF1G EEF2 EIF1AY EIF2AK2 EIF2S3 EIF3I EIF3M EIF4A3 EIF4EBP2 EIF4G2 EIF4H EIF5A ELOA EMC7 EMD ENO1 EPHA2 ERH EXOSC3 FARSA FEN1 FLNA FLNB FTSJ3 GAPDH GATB GCLC GET4 GNG5 GRIPAP1 GSTP1 GTF2F1 H1-2 H1-3 H1-4 H1-5 H2AZ1 H2AZ2 H2BC13 H2BC14 H2BC15 H2BC17 H2BC18 H2BC21 H2BC26 H2BC5 H4C1 HADHB HDLBP HIGD1A HINT1 HMGA1 HNRNPA1 HNRNPA3 HNRNPC HNRNPF HNRNPH1 HNRNPH3 HNRNPL HNRNPU HSP90AB1 HSP90B1 HSPA8 HSPD1 HTATSF1 IARS2 IDH1 IFI35 ITGB1 KARS1 KHDC4 KIF5B KPNA2 KPNA3 KRR1 KRT75 LGALS1 LMAN1 LMAN2 LRPPRC LRRC59 LSM5 MANF MAPK3 MAPRE1 MATR3 MAVS MCM2 MCM6 MIF MOSPD2 MRPL27 MRPL36 MRRF MTHFD1 MYL12B NAE1 NARS1 NOB1 NONO NOP10 NOP53 NPM3 NUBP1 NUDCD1 NUDT9 OGA OGT ORMDL1 P4HB PABPN1 PAFAH1B2 PAFAH1B3 PCNP PCYT1A PDIA3 PDIA6 PEX19 PGK1 PGP PHF5A PIGK PIGS PNO1 PPIA PPID PPP1CB PRDX6 PRKAA1 PRKAR1A PRP4K PSAP PSAT1 PSMA3 PSMB7 PSMD11 PSME3 PSMF1 PTBP1 PTGES3 PTMA RAB21 RALY RARS1 RBBP4 RBBP7 RBX1 RCN2 RER1 REXO2 RGS19 RNF5 RNH1 RPL11 RPL13A RPL26L1 RPL27 RPL29 RPL30 RPL31 RPL32 RPL37 RPL4 RPL5 RPL7 RPL7A RPL9 RPS16 RPS18 RPS19 RPS20 RPS21 RPS27 RSU1 RUVBL1 SARNP SDHC SEC23A SEC23B SEC24B SEPTIN9 SERBP1 SERPINH1 SET SF1 SF3A2 SF3B1 SHMT2 SNAPIN SNRPB SNRPD3 SNX5 SORD SQSTM1 SRP14 SRP9 SRSF2 STAT3 STMN1 STUB1 SURF4 TAF8 TCP1 TFAM THUMPD1 TKT TMEM258 TMX3 TOMM7 TPM3 TPM4 TRIM28 TUFM TWF1 TXN2 TXNL1 U2SURP UBE2E1 UBE2V1 UCHL1 UGP2 UPP1 UQCRB UQCRFS1 VCP VGF VIM WDR1 WDR5 XRCC6 YARS1 YWHAB YWHAE YWHAG YWHAQ YWHAZ ZW10
Column: molcell-37-6-457-supplementary4.xlsx-Table_S4-Unnamed_4

Genes (2096): AARS1 AASDHPPT AATF ABCC1 ABCD3 ABCE1 ABCF1 ABCF2 ABCF3 ABRAXAS2 ACAA2 ACACA ACADM ACADVL ACAT1 ACAT2 ACBD3 ACIN1 ACLY ACO1 ACO2 ACOT7 ACOT9 ACOX1 ACP1 ACSL3 ACSL4 ACTA1 ACTB ACTL6A ACTN4 ACTR1A ACTR2 ACTR3 ADAM9 ADAR ADD1 ADGRL2 ADH5 ADK ADRM1 ADSL ADSS2 AFAP1 AFDN AFG3L2 AGFG1 AGK AGPS AGR2 AHCY AHCYL1 AHNAK AHNAK2 AHSA1 AIFM1 AIFM2 AIMP1 AIMP2 AK1 AK2 AKAP12 AKAP13 AKR1A1 AKR1B1 AKR1B10 AKR1C1 AKR1C2 AKR1C3 AKR7A2 ALB ALCAM ALDH18A1 ALDH1A1 ALDH2 ALDH3A2 ALDH7A1 ALDH9A1 ALDOA ALDOC ALG5 ALYREF ANKFY1 ANLN ANP32A ANP32B ANP32E ANXA1 ANXA11 ANXA2 ANXA3 ANXA4 ANXA5 ANXA6 ANXA7 AP1B1 AP1G1 AP1M1 AP1S1 AP2A1 AP2A2 AP2B1 AP2M1 AP3B1 AP3D1 AP3M1 APEH APEX1 API5 APMAP APRT AQR ARCN1 ARF1 ARF4 ARF5 ARF6 ARFGAP1 ARFGEF2 ARHGAP1 ARHGAP17 ARHGAP35 ARHGDIA ARHGEF1 ARHGEF2 ARL1 ARL3 ARL6IP5 ARL8B ARMC10 ARMCX3 ARPC1A ARPC1B ARPC2 ARPC3 ARPC4 ASH2L ASL ASNS ASPH ATAD1 ATAD3A ATG4B ATIC ATL2 ATL3 ATP1A1 ATP1B1 ATP1B3 ATP2A2 ATP2B1 ATP5F1A ATP5F1B ATP5F1C ATP5IF1 ATP5MF ATP5MG ATP5PB ATP5PD ATP5PF ATP5PO ATP6V0D1 ATP6V1A ATP6V1B2 ATP6V1C1 ATP6V1E1 ATXN10 ATXN2 ATXN2L AXL B2M BAG2 BAG3 BAG6 BAIAP2L1 BANF1 BASP1 BAZ1B BCAP31 BCAT1 BCCIP BCL2L13 BCLAF1 BID BIN1 BLMH BLVRA BLVRB BMS1 BOLA2 BOP1 BPNT2 BRCC3 BRD4 BRIX1 BROX BSG BTF3 BUB3 BUD23 BUD31 BYSL BZW1 BZW2 C11orf58 C1QBP C5orf22 CACYBP CAD CALD1 CALM1 CALR CALU CAMK2D CAND1 CANX CAP1 CAPG CAPN1 CAPN2 CAPNS1 CAPRIN1 CAPZA1 CAPZA2 CAPZB CARS1 CAST CAV1 CAV2 CAVIN1 CAVIN3 CBR1 CBX3 CBX5 CCAR1 CCAR2 CCDC47 CCDC86 CCNB1 CCNK CCT2 CCT3 CCT4 CCT5 CCT6A CCT7 CCT8 CD2AP CD44 CD59 CD81 CD9 CDC123 CDC37 CDC42 CDC5L CDIPT CDK1 CDK11A CDK2 CDK5 CDK6 CDKN2AIP CDV3 CEBPZ CELF1 CEP41 CERS2 CES1 CFL1 CFL2 CHCHD2 CHCHD3 CHD4 CHERP CHLSN CHMP4B CHMP5 CHMP6 CHORDC1 CHTOP CIAO2B CISD1 CISD2 CKAP2 CKAP4 CKAP5 CKB CLASP2 CLCC1 CLIC1 CLIC4 CLIC5 CLINT1 CLIP1 CLIP2 CLPTM1 CLPTM1L CLTA CLTC CMAS CMPK1 CNBP CNDP2 CNN2 CNN3 CNOT1 CNP CNTNAP1 COA6 COL5A2 COLGALT1 COMT COPA COPB1 COPB2 COPE COPG1 COPG2 COPS2 COPS3 COPS4 COPS5 COPS6 COPS8 COPZ1 CORO1B CORO1C COTL1 COX20 COX4I1 COX5B COX6B1 COX6C COX7A2L COXFA4L3 CPD CPNE1 CPNE3 CPOX CPSF1 CPSF2 CPSF3 CPSF6 CPSF7 CPT1A CRIP2 CRK CRKL CRLF3 CRNKL1 CRTAP CRYZ CS CSDE1 CSE1L CSNK1A1 CSNK2A1 CSNK2A2 CSNK2B CSRP1 CSTB CSTF1 CSTF2 CSTF3 CT45A1 CTAG1A CTBP1 CTBP2 CTDP1 CTNNA1 CTNNB1 CTNNBL1 CTPS1 CTSA CTSB CTSC CTSD CTTN CUL1 CUL2 CUL4A CUL4B CWF19L1 CXADR CXorf49 CYB5B CYB5R3 CYC1 CYCS CYFIP1 CYRIB DAP3 DARS1 DARS2 DAZAP1 DBI DBN1 DBNL DCAF13 DCPH1 DCPS DCTN1 DCTN2 DCTPP1 DCUN1D1 DDAH1 DDAH2 DDB1 DDOST DDRGK1 DDX1 DDX17 DDX18 DDX19A DDX21 DDX23 DDX24 DDX27 DDX39A DDX3X DDX41 DDX42 DDX46 DDX47 DDX5 DDX50 DDX52 DDX54 DDX56 DDX6 DECR1 DEK DENR DERA DHCR7 DHRS7 DHX15 DHX16 DHX29 DHX36 DHX9 DIABLO DIAPH1 DIMT1 DIP2B DIS3 DKC1 DLAT DLD DLST DNAAF5 DNAH17 DNAJA1 DNAJA2 DNAJA3 DNAJB1 DNAJB11 DNAJB12 DNAJB6 DNAJC1 DNAJC10 DNAJC13 DNAJC2 DNAJC5 DNAJC7 DNAJC8 DNAJC9 DNM1 DNM1L DNM2 DNMT1 DNPEP DNTTIP2 DPM1 DPP3 DPYSL2 DPYSL3 DRG1 DSG2 DST DSTN DUSP3 DUT DYNC1H1 DYNC1I2 DYNC1LI1 DYNC1LI2 DYNLL2 DYNLT1 EBNA1BP2 ECH1 ECHDC1 ECHS1 ECI1 ECI2 ECPAS EDC4 EDF1 EDIL3 EEA1 EEF1A1 EEF1A2 EEF1B2 EEF1D EEF1E1 EEF1G EEF2 EFHD2 EFTUD2 EGFR EHBP1L1 EHD1 EHD2 EHD4 EIF1 EIF1AX EIF2A EIF2AK2 EIF2B1 EIF2B3 EIF2B4 EIF2B5 EIF2S1 EIF2S2 EIF2S3 EIF3A EIF3B EIF3C EIF3D EIF3E EIF3F EIF3G EIF3H EIF3I EIF3J EIF3K EIF3L EIF3M EIF4A1 EIF4A2 EIF4A3 EIF4B EIF4E EIF4G1 EIF4G2 EIF4G3 EIF4H EIF5 EIF5A EIF5B EIF6 ELAC2 ELAVL1 ELOB ELOC ELP1 EMC1 EMC2 EMC3 EMD EMG1 EML5 ENAH ENO1 ENO2 ENSA EPB41L1 EPB41L2 EPHA2 EPHX1 EPN1 EPRS1 EPS15 ERAP1 ERAP2 ERC1 ERGIC1 ERGIC2 ERGIC3 ERH ERLIN1 ERLIN2 ERO1A ERP29 ERP44 ESD ESF1 ESYT1 ESYT2 ETF1 ETFA ETFB EWSR1 EXOC2 EXOC4 EXOSC10 EXOSC2 EXOSC3 EXOSC9 EZR FABP5 FAF2 FAM114A1 FAM120A FAM3C FAM50A FANCI FARSA FARSB FASN FASTKD2 FASTKD4 FBL FBLIM1 FBXO2 FBXO22 FECH FEN1 FERMT2 FH FHL2 FIP1L1 FIS1 FKBP10 FKBP15 FKBP1A FKBP2 FKBP3 FKBP4 FKBP5 FKBP8 FLII FLNA FLNB FLNC FLOT1 FMR1 FRG1 FRYL FSCN1 FTH1 FTL FTSJ3 FUBP1 FUBP3 FUS FXR1 G3BP1 G3BP2 G6PD GALE GALNT2 GALNT7 GANAB GAPDH GAPVD1 GAR1 GART GATAD2B GBA1 GBE1 GBF1 GCLC GCLM GCN1 GDI1 GDI2 GEMIN5 GET3 GET4 GFM1 GFPT1 GFPT2 GFUS GGCT GGH GHITM GIGYF2 GLG1 GLO1 GLOD4 GLRX3 GLS GLUD1 GMFB GMPR2 GMPS GNA11 GNAI2 GNAI3 GNB1 GNB2 GNG12 GNL1 GNL2 GNL3 GNPDA1 GNPNAT1 GNS GOLGA2 GOLIM4 GORASP2 GOT1 GOT2 GPATCH4 GPD2 GPI GPKOW GPRIN1 GPS1 GRHPR GRPEL1 GRSF1 GRWD1 GSDME GSN GSPT1 GSR GSTK1 GSTM2 GSTM3 GSTO1 GSTP1 GTF2B GTF2F1 GTF2I GTF3C3 GTPBP4 GYG1 H1-0 H1-2 H1-5 H2AC11 H2AC6 H2AZ2 H2BC21 H3C1 H4C1 HACD3 HACL2 HADH HADHA HADHB HARS1 HAT1 HBA1 HBS1L HCFC1 HDAC1 HDAC2 HDGF HDGFL2 HDHD5 HDLBP HEATR1 HEBP1 HEBP2 HELLS HERC4 HEXB HEXIM1 HGS HIBADH HIBCH HINT1 HIP1 HK1 HLA-A HLA-B HLTF HM13 HMCES HMGA1 HMGA2 HMGB1 HMGB2 HMGB3 HMGCS1 HMGN1 HMGN2 HMGN3 HMOX1 HMOX2 HNRNPA0 HNRNPA1 HNRNPA2B1 HNRNPA3 HNRNPAB HNRNPC HNRNPD HNRNPDL HNRNPF HNRNPH1 HNRNPH2 HNRNPH3 HNRNPK HNRNPL HNRNPM HNRNPR HNRNPU HNRNPUL1 HNRNPUL2 HP1BP3 HPCAL1 HPF1 HPRT1 HRAS HS1BP3 HS2ST1 HSD17B10 HSD17B11 HSD17B12 HSD17B4 HSDL2 HSP90AA1 HSP90AB1 HSP90B1 HSPA1A HSPA4 HSPA5 HSPA8 HSPA9 HSPB1 HSPBP1 HSPD1 HSPE1 HSPH1 HTATSF1 HUWE1 HYOU1 IARS1 IARS2 ICAM1 IDE IDH1 IDH2 IDH3A IDH3B IDH3G IDI1 IFI16 IGF2BP1 IGF2BP2 IGF2BP3 IGF2R IK ILF2 ILF3 ILK IMMT IMPA1 IMPDH2 INA INF2 IPO11 IPO4 IPO5 IPO7 IPO8 IPO9 IQGAP1 IRF2BP2 IRF2BPL ISOC2 ISYNA1 ITGA2 ITGAV ITGB1 ITPA ITPR3 JPT1 JUP KARS1 KGD4 KHDRBS1 KHSRP KIF11 KIF20A KIF23 KIF2A KIF2C KIF4A KIF5B KIFC1 KLC1 KNSTRN KPNA1 KPNA2 KPNA3 KPNA4 KPNA6 KPNB1 KRI1 KRT1 KRT10 KRT18 KRT7 KRT8 KRT9 KTN1 KYNU LACTB2 LAMB1 LAMP1 LAMP2 LANCL2 LAP3 LARP1 LARP4B LARP7 LARS1 LAS1L LASP1 LBR LCLAT1 LDHA LDHB LEMD2 LETM1 LGALS1 LGALS3BP LIG3 LIMA1 LIMCH1 LIMS1 LMAN1 LMAN2 LMNA LMNB1 LMNB2 LMO7 LNPEP LNPK LONP1 LPCAT1 LPP LRPAP1 LRPPRC LRRC47 LRRC59 LRRFIP1 LRWD1 LSM4 LTA4H LUC7L2 LUC7L3 LYAR M6PR MACF1 MACROH2A1 MAD2L1 MAGEA1 MAGEA10 MAGEA4 MAGED2 MAGOHB MALT1 MAP1A MAP1B MAP1S MAP2 MAP2K1 MAP2K3 MAP3K20 MAP4 MAP4K4 MAP7D1 MAPK1 MAPK9 MAPRE1 MARCKS MAT2A MAT2B MATR3 MAVS MBOAT7 MCAM MCCC1 MCCC2 MCM2 MCM3 MCM4 MCM5 MCM6 MCM7 MCMBP MCTS1 MDC1 MDH1 MDH2 MDN1 ME1 ME2 MECP2 METAP1 METAP2 METTL1 MFAP1 MFF MFN2 MGST3 MIF MINPP1 MKI67 MLEC MMS19 MOB1A MOGS MOV10 MPST MRC2 MRE11 MRPL1 MRPL12 MRPL37 MRPL38 MRPL4 MRPL44 MRPL45 MRPL9 MRPS18B MRPS21 MRPS23 MRPS27 MRPS31 MRPS34 MRPS35 MRPS7 MRPS9 MRRF MRTO4 MSH2 MSH6 MSN MT-CO2 MTA2 MTAP MTCH2 MTDH MTHFD1 MTHFD1L MTHFD2 MTOR MTREX MTRR MTX1 MTX2 MVP MXRA7 MYADM MYBBP1A MYG1 MYH10 MYH9 MYL12B MYL6 MYO18A MYO1B MYO1C MYO6 MYOF MYPN NAA10 NAA15 NAA50 NACA NAE1 NAMPT NANS NAP1L1 NAP1L4 NAPA NARS1 NASP NAT10 NAXE NCAPD2 NCAPG NCAPH NCBP1 NCEH1 NCKAP1 NCLN NCSTN NDUFA10 NDUFA9 NDUFB10 NDUFB11 NDUFS1 NDUFS2 NDUFS3 NDUFS8 NDUFV1 NECTIN2 NEDD4 NEDD4L NEDD8 NELFB NELFE NES NFKB2 NHLRC2 NHP2 NIBAN1 NIBAN2 NIFK NIP7 NIPSNAP1 NIT2 NLE1 NLN NME1 NMT1 NNT NOC2L NOC3L NOC4L NOL10 NOL11 NOL6 NOLC1 NOMO2 NONO NOP14 NOP16 NOP2 NOP53 NOP56 NOP58 NOSIP NPC1 NPEPPS NPLOC4 NPM1 NPM3 NQO1 NQO2 NR3C1 NRBP1 NRDC NSA2 NSDHL NSF NSFL1C NSMCE3 NSUN2 NT5C1B NT5C2 NT5DC1 NT5E NUCB1 NUCB2 NUCKS1 NUCLEOLIN NUDC NUDCD1 NUDCD2 NUDCD3 NUDT21 NUDT5 NUFIP2 NUMA1 NUP133 NUP153 NUP155 NUP160 NUP188 NUP205 NUP210 NUP214 NUP35 NUP50 NUP85 NUP88 NUP93 NUP98 NXT2 OAT OCIAD2 OCLN OGA OGDH OGFR OLA1 OPA1 OSBP OSGEP OTUB1 OXSR1 P3H1 P4HA1 P4HA2 P4HB PA2G4 PABPC1 PABPC4 PABPN1 PACSIN2 PADI2 PAFAH1B1 PAFAH1B2 PAFAH1B3 PAGE2B PAGE5 PAICS PAIP1 PAK1IP1 PALLD PALM2AKAP2 PAPSS1 PAPSS2 PARK7 PARP1 PARP4 PARVA PAWR PBDC1 PCBP1 PCBP2 PCID2 PCK2 PCMT1 PCNA PCNP PCYOX1 PCYT1A PDAP1 PDCD10 PDCD11 PDCD5 PDCD6 PDCD6IP PDHA1 PDHB PDIA3 PDIA4 PDIA6 PDLIM1 PDLIM4 PDLIM5 PDLIM7 PDP1 PDPR PDS5A PDS5B PDXDC1 PEBP1 PELP1 PEPD PES1 PEX19 PFAS PFDN2 PFDN4 PFKL PFKP PFN1 PFN2 PGAM1 PGAM5 PGD PGK1 PGM1 PGM2 PGM3 PGRMC1 PGRMC2 PHB1 PHB2 PHF5A PHF6 PHGDH PHIP PI4K2A PICALM PIN1 PIN4 PIP4K2A PIP4K2C PIR PITPNB PITRM1 PKM PLAA PLCB3 PLD3 PLEC PLIN3 PLOD1 PLOD2 PLOD3 PLP2 PLPBP PLRG1 PLS3 PNN PNO1 PNP PNPLA6 POFUT1 POLA1 POLD1 POLDIP2 POLDIP3 POLR1C POLR1G POLR2A POLR2B PON2 POP1 POR POU4F3 PPA1 PPA2 PPAN PPAT PPFIBP1 PPIA PPIB PPIF PPIL1 PPM1F PPM1G PPP1CA PPP1CB PPP1R10 PPP1R12A PPP1R7 PPP2CA PPP2R1A PPP2R5D PPP3CA PPP4R1 PPP4R2 PPP5C PPP6R3 PPT1 PRCP PRDX1 PRDX2 PRDX3 PRDX4 PRDX5 PRDX6 PREP PRKAA1 PRKACA PRKACB PRKAR1A PRKCSH PRKDC PRKRA PRMT1 PRMT5 PRNP PRP4K PRPF19 PRPF3 PRPF31 PRPF4 PRPF40A PRPF6 PRPF8 PRPS1 PRPS2 PRPSAP1 PRPSAP2 PRRC2A PRRC2C PSAP PSAT1 PSIP1 PSMA1 PSMA2 PSMA3 PSMA4 PSMA5 PSMA6 PSMA7 PSMB1 PSMB2 PSMB3 PSMB4 PSMB5 PSMB6 PSMB7 PSMB8 PSMB9 PSMC1 PSMC2 PSMC3 PSMC4 PSMC5 PSMC6 PSMD1 PSMD10 PSMD11 PSMD12 PSMD13 PSMD14 PSMD2 PSMD3 PSMD4 PSMD5 PSMD6 PSMD7 PSMD8 PSME1 PSME2 PSME3 PSMF1 PSMG1 PSPC1 PTBP1 PTBP3 PTCD3 PTGES PTGES2 PTGES3 PTGR1 PTMA PTMS PTPA PTPN1 PTPN11 PTPN12 PTRH2 PUF60 PURA PURB PUS1 PUS7 PVR PWP1 PWP2 PXN PYCR1 PYCR2 PYGB PYGL PYM1 QDPR QSOX2 RAB10 RAB11B RAB13 RAB14 RAB18 RAB1A RAB1B RAB21 RAB23 RAB2A RAB35 RAB5C RAB6B RAB7A RAB8A RABGAP1 RABL6 RAC1 RACK1 RAD21 RAD23B RAD50 RAE1 RALA RALY RAN RANBP1 RANBP2 RANBP3 RANGAP1 RAP1A RAP1B RAP1GDS1 RAP2B RARS1 RASA1 RAVER1 RB1 RBBP4 RBBP7 RBM14 RBM22 RBM25 RBM28 RBM3 RBM34 RBM39 RBM4 RBM8A RBMX RCC1 RCC2 RCN1 RCN2 RCOR1 RDH11 RDX RECQL REPIN1 RER1 RFC1 RFC2 RFC3 RFC4 RFC5 RGPD1 RGS10 RHEB RHOA RHOG RIF1 RING1 RMDN1 RNASEH1 RNH1 RNMT RNPEP RNPS1 RO60 ROCK2 RPA1 RPF2 RPL10 RPL10A RPL11 RPL12 RPL13 RPL13A RPL14 RPL15 RPL17 RPL18 RPL18A RPL19 RPL21 RPL22 RPL23 RPL23A RPL24 RPL26L1 RPL27 RPL27A RPL28 RPL29 RPL3 RPL30 RPL31 RPL32 RPL34 RPL35 RPL35A RPL36 RPL36A RPL37A RPL38 RPL4 RPL5 RPL6 RPL7 RPL7A RPL7L1 RPL8 RPL9 RPLP0 RPLP1 RPLP2 RPN1 RPN2 RPP40 RPRD1A RPRD1B RPS10-NUDT3 RPS11 RPS12 RPS13 RPS14 RPS15 RPS15A RPS16 RPS17 RPS18 RPS19 RPS2 RPS20 RPS23 RPS24 RPS25 RPS26 RPS27 RPS27A RPS28 RPS29 RPS3 RPS3A RPS4X RPS5 RPS6 RPS6KA1 RPS7 RPS8 RPS9 RPSA RRAS RRBP1 RRM1 RRM2 RRP1 RRP12 RRP1B RRP36 RRP9 RRS1 RSL1D1 RTCB RTN3 RTN4 RTRAF RUFY1 RUVBL1 RUVBL2 S100A10 S100A11 SACM1L SAE1 SAFB SAMM50 SAR1A SARNP SART1 SART3 SBDS SCAMP3 SCARB2 SCCPDH SCFD1 SCP2 SCRN1 SDCBP SDF4 SDHA SDHB SEC11A SEC13 SEC16A SEC22B SEC23A SEC23B SEC23IP SEC24A SEC24B SEC24C SEC24D SEC31A SEC61A1 SEC61B SEC62 SEC63 SEH1L SENP3 SEPHS1 SEPTIN10 SEPTIN11 SEPTIN6 SEPTIN7 SEPTIN9 SERBP1 SERPINB1 SERPINB2 SERPINB6 SERPINB9 SERPINH1 SET SF1 SF3A1 SF3A2 SF3A3 SF3B1 SF3B2 SF3B3 SF3B5 SF3B6 SFN SFPQ SFXN1 SFXN3 SGPL1 SGTA SH3BGRL3 SH3BP4 SH3GL1 SH3KBP1 SHC1 SHMT2 SIN3A SKP1 SLC12A7 SLC16A1 SLC16A3 SLC1A5 SLC25A1 SLC25A11 SLC25A12 SLC25A13 SLC25A24 SLC25A3 SLC25A5 SLC25A6 SLC29A1 SLC2A1 SLC2A3 SLC30A1 SLC30A7 SLC35F6 SLC38A2 SLC7A1 SLC7A5 SLIRP SLK SMARCA5 SMARCC1 SMARCC2 SMARCD2 SMARCE1 SMC1A SMC2 SMC3 SMC4 SMCHD1 SMN1 SMNDC1 SMS SMU1 SNAP25 SND1 SNRNP200 SNRNP40 SNRNP70 SNRPA SNRPA1 SNRPB SNRPC SNRPD1 SNRPD2 SNRPD3 SNRPE SNRPF SNTB2 SNU13 SNW1 SNX2 SNX3 SNX6 SNX8 SOAT1 SOD1 SOD2 SON SORD SP100 SPAG9 SPANXB1 SPATS2L SPCS3 SPR SPTAN1 SPTBN1 SPTLC1 SPTLC2 SQOR SQSTM1 SRC SRM SRP54 SRP68 SRP72 SRPK1 SRPK2 SRPRA SRPRB SRRM1 SRRM2 SRRT SRSF1 SRSF11 SRSF2 SRSF3 SRSF6 SRSF7 SRSF9 SRXN1 SSB SSBP1 SSR1 SSR4 SSRP1 ST13 STAG2 STAT1 STAT3 STAU1 STIM1 STIP1 STK24 STMN1 STOM STOML2 STRAP STT3A STT3B STX12 STX4 STX7 STXBP2 STXBP3 SUB1 SUCLA2 SUCLG1 SUGT1 SUN1 SUPT16H SUPT5H SUPT6H SUPV3L1 SURF4 SURF6 SVIL SYAP1 SYMPK SYNCRIP SYPL1 TACC1 TAF15 TAGLN2 TALDO1 TAP1 TAP2 TAPBP TARDBP TARS1 TAX1BP3 TBC1D4 TBCA TBCB TBCD TBL1XR1 TBL2 TBL3 TCEA1 TCEAL4 TCERG1 TCOF1 TCP1 TECR TES TEX10 TFAM TFG TFRC TGM2 TGOLN2 THOC1 THOC2 THOP1 THRAP3 THUMPD1 THY1 TIAL1 TICAM2 TIGAR TIMCC TIMM13 TIMM17A TIMM44 TIMM50 TIMM8A TIMM9 TIPRL TJP1 TJP2 TK1 TKT TKTL1 TLN1 TM9SF2 TM9SF3 TM9SF4 TMA7 TMCO1 TMED10 TMED9 TMEM165 TMEM205 TMEM214 TMEM33 TMEM43 TMOD3 TMPO TMX1 TMX3 TNFAIP2 TNPO1 TNPO3 TNS3 TOMM22 TOMM34 TOMM40 TOMM70 TOP1 TOP2A TOR1AIP1 TOR1AIP2 TP53BP1 TPD52 TPD52L2 TPM1 TPM2 TPM3 TPM4 TPP2 TPR TPT1 TRA2B TRAP1 TRIM25 TRIM28 TRIM47 TRIO TRIP10 TRIP12 TRIP13 TRIR TRMT1 TRMT10C TRMT1L TRPV2 TSLIG3A TSLIG3B TSN TSPYL5 TSR1 TTC1 TTLL12 TUBA1A TUBA1C TUBA4A TUBB TUBB2B TUBB3 TUBB6 TUBG1 TUBGCP2 TUFM TWF1 TWF2 TXLNA TXLNG TXN TXNDC17 TXNDC5 TXNL1 TXNRD1 TYMS U2AF1 U2AF2 U2SURP UAP1 UBA1 UBA2 UBA3 UBA6 UBAP2 UBAP2L UBE2E1 UBE2I UBE2K UBE2L3 UBE2M UBE2N UBE2O UBE2S UBE2V1 UBE4B UBLCP1 UBQLN1 UBQLN2 UBR4 UBTF UBXN1 UBXN4 UCHL1 UCHL3 UCHL5 UFD1 UGDH UGGT1 UGP2 UMPS UPF1 UPP1 UQCRC1 UQCRC2 UQCRFS1 UROD USO1 USP10 USP14 USP39 USP5 USP7 USP9X UTP14A UTP15 UTP18 UTP3 UTP4 UTP6 UTRN VAC14 VAMP2 VAMP7 VAPA VAPB VARS1 VASP VAT1 VBP1 VCL VCP VDAC1 VDAC2 VDAC3 VGF VIM VKORC1L1 VMP1 VPS26A VPS29 VPS35 VPS35L VPS4B VRK1 VTA1 VTI1A WAC WAPL WARS1 WBP11 WDHD1 WDR1 WDR12 WDR3 WDR36 WDR4 WDR43 WDR75 WNK1 XPNPEP1 XPO1 XPO5 XPO7 XPOT XRCC5 XRCC6 XRN2 YARS1 YARS2 YBX1 YBX3 YIF1B YKT6 YTHDF2 YTHDF3 YWHAB YWHAE YWHAG YWHAH YWHAQ YWHAZ ZC3H15 ZC3H4 ZC3HAV1 ZCCHC8 ZFAND5 ZFR ZMPSTE24 ZNF185 ZNF207 ZNF326 ZNF622 ZPR1 ZW10 ZYX
Column: molcell-37-6-457-supplementary1.xlsx-Table_S1-Unnamed_39

Paper: PMC4086339
